Paper: PMC12501932 (part 1 of 5)
Source: Rummagene, which extracts columns of genes from supplementary tables. Genes are given as human symbols even where the study used another organism, and not in the table's order.

Column: pr5c00400_si_003.xlsx-LiP_A549-Unnamed_1
Genes (12): PHF5A, HTATSF1, SF3A3, SF3B1, SF3A2, SF3B6, SF3B3, SNRPA1, SF3B4, DDX46, SF3B2, SF3A1

Column: pr5c00400_si_003.xlsx-LiP_A549-Unnamed_2
Genes (16): CCT3, HSPA5, HSPA1A, HSPA1B, HSP90AA1, CCT5, TCP1, HSP90AB1, HSP90B1, HSPD1, CCT7, CCT2, HSPA8, HSPA9, CCT6A, CCT4

Column: pr5c00400_si_003.xlsx-LiP_A549-Unnamed_3
Genes (49): MCM4, DDX46, XRCC6, HSPA5, PSMC6, DDX6, DDX39B, CCT6A, ABCC1, HSP90AB1, HSPA1A, HSP90B1, EIF4A2, CCT2, DDX18, HSPD1, CCT4, MCM3, HSPA1B, ATP2A2, CCT7, MSH2, PSMC5, DDX39A, DHX9, HSP90AA1, EIF4A3, MCM7, CCT3, TCP1, VCP, PSMC4, SNRNP200, MCM6, EIF4A1, HSPA9, PSMC3, DDX5, CCT5, DDX3X, XRCC5, DDX1, MCM5, MYO19, MCM2, RFC2, HSPA8, DDX3Y, RECQL

Column: pr5c00400_si_003.xlsx-LiP_A549-Unnamed_4
Genes (9): ALDOA, CCT3, TCP1, CCT2, CCT7, CCT5, VDAC2, CCT4, UBAP2L

Column: pr5c00400_si_003.xlsx-LiP_A549-Unnamed_5
Genes (10): MSN, YWHAZ, HSPA1A, PFN1, HSPA8, SLC2A1, PSMC5, ACTG1, HSPA1B, STOM

Column: pr5c00400_si_003.xlsx-LiP_A549-Unnamed_6
Genes (45): CORO1B, PKM, RAN, VAPA, EMD, LASP1, DDX3X, LDHA, NOP56, UBFD1, PFKP, RPL14, PPFIBP1, RDX, PLEC, FLNA, SLC3A2, HNRNPK, PUF60, EZR, YWHAZ, HCFC1, ITGB1, DDX6, RPS26, IST1, SND1, YWHAE, EEF1D, HSP90AB1, ALDOA, SPTAN1, HSPA1A, HSPA8, EEF1G, FLNB, RTN4, PCBP1, PRDX1, EEF2, ENO1, PFN1, HSPA5, BSG, RPS2

Column: pr5c00400_si_003.xlsx-LiP_A549-Unnamed_7
Genes (30): SRSF1, HNRNPK, SF3A1, SF3A3, HNRNPA2B1, ALYREF, SF3A2, EIF4A3, SF3B6, HNRNPA1, SF3B2, SYNCRIP, HNRNPA3, RBM8A, HNRNPH1, ZCCHC8, SF3B1, SNRPA1, HNRNPF, DDX5, PRPF8, SRRM2, HNRNPU, SNRNP200, PRPF19, PABPC1, HNRNPM, HNRNPR, SF3B3, HNRNPC

Column: pr5c00400_si_003.xlsx-LiP_A549-Unnamed_8
Genes (9): TUBB3, EZR, PHB2, NME2, MSN, RDX, KRT18, RHOA, CORO1B

Column: pr5c00400_si_003.xlsx-LiP_A549-Unnamed_9
Genes (10): YWHAE, TPR, PDCD6, HSP90AA1, HDAC2, HMOX1, HSPA1A, VCP, HSP90AB1, HSPA1B

Column: pr5c00400_si_003.xlsx-LiP_A549-Unnamed_10; pr5c00400_si_003.xlsx-LiP_A549-Unnamed_38
Genes (7): CCT6A, CCT2, CCT7, CCT4, CCT5, CCT3, TCP1

Column: pr5c00400_si_003.xlsx-LiP_A549-Unnamed_11
Genes (217): CPSF6, HSPA5, RPS3, ANXA4, ITGB1, WBP2, SRSF1, NME1, HSPA1A, ENO1, FUS, RPS8, RPL11, RPL18, RTCB, PSMC5, RPS15A, UCHL5, FMR1, MYO19, SRSF7, ANXA2, RPL38, GNAI1, CAPRIN1, CORO1B, FLNB, EEF1D, HDAC1, GDI2, VCP, RPS2, TUBA4A, MBNL1, TUBA1C, ACTG1, KPNA2, RPS21, UBE2I, PRDX1, CCAR2, RBM4, RBM3, LGALS1, CALR, YWHAZ, EIF4A1, PCBP1, PFKP, NCBP1, DDX39A, UCHL1, UBA52, EEF2, RPS7, FLNA, RPL3, EEF1G, YWHAE, ALDH1A1, ACTN4, UBB, GTPBP6, TXNL1, RPL9, ACTN1, SRRT, IRF2BP2, UBA1, PLEC, PCBP2, SQSTM1, RPL19, ANP32A, CDC42, TXNRD1, PABPC3, VIM, MVP, HSPA1B, GNAI3, PA2G4, KHDRBS1, ILF3, RPS17, HSP90AA1, EIF5A, PSMA7, DCUN1D1, RPL8, EIF4A3, GDI1, UBC, CENPF, CCT7, RPS19, HSPB1, PRC1, HSP90AB1, HDAC2, C1QBP, AKR1C3, MCM2, PSMB7, PSME3, SSB, EMD, DHX9, PABPC1, RPL21, PPIA, IPO5, CCT6A, DDX1, RPSA, LASP1, RPS14, AGFG1, RPS15, DDX5, RPL7, TAX1BP3, RPS24, TUBB3, HNRNPA2B1, CSTB, TUBB, SLC4A1AP, SET, G6PD, TPT1, APTX, MDH2, NME2, RPL27, ZNF706, EHD2, RPS5, NAP1L1, RPL13, RPL30, MSN, RPS12, SETSIP, HSPA9, PKM, TUBB4B, SART3, ALYREF, PFN1, PHB2, EIF6, RBM8A, HSPD1, RPL27A, DDX6, EEF1A2, INTS3, HNRNPL, PRPF19, HSPA8, PSMB1, RBX1, RPS26, HCFC1, RPS28, RPL4, RPS6, TAF15, NQO1, NOP56, SNAP23, PRMT1, RPS27A, NPM1, POLB, CIRBP, APEX1, RPL14, RPLP1, EZR, HNRNPK, PDCD6, HNRNPA1, CSRP1, AARSD1, TPR, FUBP1, PPIB, DDX3X, DYNC1I2, FKBP1A, FXR2, GTF2I, RPS10, RBM42, KPNB1, API5, AIFM1, RPL10A, ANXA1, RPS23, RPLP2, GAPDH, AKR1C4, GSTP1, RECQL, RPLP0, EEF1A1, DDX39B, RPL5, RPS3A, KRT18, NASP, EWSR1, UBAP2L, RAN

Column: pr5c00400_si_003.xlsx-LiP_A549-Unnamed_12
Genes (14): DDX6, PCBP1, SARNP, FXR2, TUBB, NUCLEOLIN, RPS6, RPS4X, PABPC1, DHX9, CDC42, RPLP0, FMR1, HNRNPU

Column: pr5c00400_si_003.xlsx-LiP_A549-Unnamed_13
Genes (44): RPL18, RPL9, RPL21, RPS10, RPS3, RPS26, RPS24, RPL4, RPS17, RPS2, RPS19, RPS8, RPS6, RPL19, RPS27A, RPS23, RPL14, RPLP0, RPS7, RPL38, RPS14, RPL10, RPS15, RPLP1, RPL5, RPS21, RPL7, RPLP2, RPS28, RPS3A, RPS5, RPS12, RPSA, UBA52, RPL10A, RPS15A, RPS4X, RPL8, RPL11, RPL27, RPL30, RPL13, RPL27A, RPL3

Column: pr5c00400_si_003.xlsx-LiP_A549-Unnamed_14
Genes (266): RPL3, EEF1G, RPS24, FMR1, PSMB7, WBP2, RPL21, TUBB, RPS21, RPS26, CD109, PABPC1, DHX9, G6PD, RAN, KRT18, IPO5, PTRH2, EIF6, CAPRIN1, AIMP2, PSMA7, DDX3Y, MVP, CORO1B, ACLY, APOO, NQO1, CD44, RPL38, C1QBP, EIF3K, PKM, AGFG1, CCT5, RPS15A, XRCC5, GPI, UBE2I, UGDH, UCHL1, ANXA1, SRSF2, RPL10L, RPL4, RNH1, VCP, DDX3X, SLC7A5, CLTCL1, DDX6, RPL14, MTHFD1, RPLP1, TKT, MSH6, PSMC4, RPS5, PRC1, SND1, HSPB1, EEF1D, DDX5, RPL9, RPL30, AKR1C1, EIF3I, HSPA5, CENPF, CSTB, LAMTOR5, NCBP1, RAP1B, HSP90AB1, HNRNPDL, TPI1, PFN1, RBBP7, RPSA, FLNB, HSP90AA1, LDHA, EHD2, RPS2, PGK1, PSME3, RPS27A, AKR1C2, ALDOA, CCT2, DCUN1D1, SYNCRIP, PFKP, ADRM1, AKR1B10, ACTG1, SLC2A1, NPM1, EIF5A, TXNRD1, RPS28, RPL7, CAPNS1, MAP1B, HNRNPA1, RPLP0, PPIB, HSPA1A, ARPC1B, EEF1A1, NME2, HSPA8, KPNA3, RPS8, TUBA4A, AGK, NME1, GDI2, HNRNPU, TPT1, RHOA, RPS4Y1, SQSTM1, RPS4X, CSNK2A3, FLNA, SET, PPIA, EIF4B, CTNNBL1, MYO19, RPS19, RBM4, RPL13, RPL5, BUB3, HNRNPC, GDI1, AKR1C3, STAMBP, PTCD3, RHOC, RTCB, HSPA1B, KPNB1, RPS14, MBNL1, GSTP1, RPS17, TXNL1, TAX1BP3, RPS7, PDCD6, PGD, PSMD2, CDC42, DYNC1I2, UBC, CLTC, PCBP1, RPS6, TCOF1, ECH1, CCT4, EZR, KPNA2, FKBP1A, NUP88, RPS12, CYB5A, ENO1, USP14, COX4I1, EIF4A2, PSMB1, VTA1, EMD, RPL27, RAB32, RAB7A, PABPC3, DPYSL3, GOSR1, CCT3, AKR1C4, CALR, TCP1, HNRNPH1, IST1, PRDX1, RPL11, PRKDC, ANXA2, EIF4A3, UBB, KHDRBS1, RPS3A, HDAC1, GRWD1, PSMC3, SSB, PSMC6, ALYREF, PPFIBP1, VAPA, MSN, ACTN1, SPTAN1, POR, ALDH1A1, RPS23, MCM7, RBM8A, RPS10, RBX1, CRMP1, DDX1, RPL27A, PLEC, S100A4, AKR1B1, SURF4, VIM, HNRNPD, HNRNPF, HNRNPH2, PRMT1, PSMD4, PSMC5, UCHL5, EEF2, RPL8, CCT6A, CSNK2A1, RPL10, FXR2, YWHAE, PSMA8, EIF5A2, XRCC6, RAB10, RPL10A, GAPDH, HMOX1, PSMD14, EPB41L1, RPL18, DPYSL2, UBA1, EIF4A1, SFPQ, RPL19, RPS3, CCT7, AMFR, TUBB4B, RPLP2, HSPD1, PCBP2, AIFM1, BLVRB, RPS15, RPN1, YWHAZ, HSP90B1, UBA52

Column: pr5c00400_si_003.xlsx-LiP_A549-Unnamed_15
Genes (23): UBA52, RPL19, RPL18, RPL3, RPL5, RPLP2, RPL8, RPL7, RPL27A, RPL27, RPL14, RPL10, RPL9, RPLP0, RPLP1, RPL10A, RPL21, RPL4, RPL10L, RPL11, RPL38, RPL30, RPL13

Column: pr5c00400_si_003.xlsx-LiP_A549-Unnamed_16
Genes (42): RPL9, RPL38, RPS5, RPL3, RPS21, RPL27, RPS8, RPL10A, RPL14, RPS7, RPL11, UBA52, RPS24, RPL19, RPS6, RPL27A, RPL10, RPLP1, RPS19, RPL21, RPS3A, RPS27A, RPL18, RPS17, RPS3, RPS15, RPL13, RPL30, RPS14, RPS15A, RPS12, RPS2, RPL8, EEF1A1, RPSA, RPL4, RPS10, RPLP0, RPS23, RPL7, RPL5, RPS4X

Column: pr5c00400_si_003.xlsx-LiP_A549-Unnamed_17
Genes (24): RPS19, RPS3A, RPSA, UBA52, RPS14, RPS2, RPS8, RPS24, RPS10, RPS15, RPS15A, RPS3, RPS12, RPS4Y1, RPS5, RPS7, RPS4X, RPS27A, RPS21, RPS26, RPS23, RPS6, RPS17, RPS28

Column: pr5c00400_si_003.xlsx-LiP_A549-Unnamed_18
Genes (6): CLTC, GAPDH, HSPA1A, HSP90AA1, EZR, HSP90AB1

Column: pr5c00400_si_003.xlsx-LiP_A549-Unnamed_19
Genes (16): VIM, ACTN1, HNRNPU, HSPD1, MBNL1, MSN, DHX9, ILF3, HSP90AB1, APTX, DDX1, SLC3A2, EIF4A1, ILF2, TUBB4B, CLTC

Column: pr5c00400_si_003.xlsx-LiP_A549-Unnamed_20
Genes (187): CSRP1, MYOF, HNRNPL, SQSTM1, PTBP1, ALDH1A1, ACTN4, MVP, PKM, STOM, RAB10, ACLY, UBC, HSP90B1, VDAC1, CCT5, CDC42, RPL3, RPL30, UBB, CORO1B, PSMC5, EIF3I, SNAP23, TUBA4A, VIM, PSMA7, MTHFD1, PGD, RPS5, GNAI1, RAN, PPIB, RPL11, ECH1, GPI, GSTP1, UGDH, G6PD, RAP1B, ANXA4, RPS3, AKR1C1, USP14, DDX3X, ENO1, ALYREF, VAT1, UBA1, HSPD1, ACTG1, RPL5, ITGB1, PRDX1, PSMD2, SLC1A5, TUBB3, RPS27A, ABCC1, CCT7, TPT1, RPLP0, SLC2A1, PPIA, ALDOA, EZR, FLNB, PSMC6, EIF4A1, TKT, HNRNPK, GOT2, LMAN2, FLNA, PCBP2, NME1, PLEC, SPTAN1, RPS19, DPYSL2, GAPDH, RPSA, ANXA2, HSPA1B, CCT6A, TPI1, PCNA, RNH1, CLTC, RDX, MSN, CD44, RAB7A, TAX1BP3, HNRNPM, RPS2, TM9SF2, RPL14, SLC7A5, PDIA3, CCT4, CS, CSTB, CD59, RPS15A, EIF6, CLTCL1, CALR, SLC25A3, HNRNPA2B1, PFKP, NME2, PFN1, GDI2, PGK1, AKR1C4, TCP1, HSP90AB1, SLC3A2, KPNB1, LGALS1, SRSF7, EEF2, RPL4, BLVRB, RPLP2, HSP90AA1, TUBB, HLA-B, EHD2, PABPC1, MDH2, PA2G4, VTA1, PABPC3, RPS8, HSPA8, KRT18, LDHA, CANX, CCT3, HNRNPC, RAB5C, HSPA5, CKAP4, RPL27, HSPB1, CAPNS1, VCP, RPL10A, EEF1G, DDX5, ANXA1, RPS3A, CCT2, EEF1A1, RPS14, PDCD6, ARPC1B, GNAI3, SND1, HSPA9, IST1, TUBB4B, YWHAE, LMAN1, YWHAZ, TXNRD1, RPS28, PROCR, PCBP1, BSG, RPS26, HNRNPA1, RPS4X, ACTN1, RHOA, S100A4, PSMA8, RHOC, HSPA1A, NUCLEOLIN, AKR1B1, AKR1C3, STAMBP, UBA52, PSMB1

Column: pr5c00400_si_003.xlsx-LiP_A549-Unnamed_21
Genes (54): HNRNPC, CCT2, SPTAN1, GSTP1, HSPA1B, EEF2, ACTN4, EEF1A1, PROCR, XRCC5, HSPA8, CSTB, DDX3X, C1QBP, IST1, GPI, VAT1, AKR1B10, PSMC3, HSPA1A, ILF3, CD109, ANXA1, AGR2, NME2, TUBB, LGALS1, PKM, PSMB7, PSMD14, ANXA2, APOO, KPNB1, FAF2, S100A4, VCP, HSP90AB1, HSP90B1, PPIA, TUBB4B, XRCC6, GDI2, MVP, PSMB1, PA2G4, ACTN1, TUBA4A, HSP90AA1, FLNA, CALR, ACLY, ALDOA, PSMD2, ILF2

Column: pr5c00400_si_003.xlsx-LiP_A549-Unnamed_22
Genes (43): UBB, AKR1B1, PRDX1, LMAN2, CSTB, HSPA8, PPIA, S100A4, PGK1, RPS27A, CALR, ACTN1, UBC, ALDOA, ANXA1, MSN, UBA52, CD59, CD109, HSPB1, PDIA3, ACTG1, DPYSL3, IRF2BPL, GSTP1, ANXA2, ACTN4, RDX, TPT1, AGR2, HMOX1, EZR, YWHAZ, EEF1A1, HSPD1, HLA-B, STOM, APOO, HSPA1A, ENO1, LGALS1, TPI1, PROCR

Column: pr5c00400_si_003.xlsx-LiP_A549-Unnamed_23
Genes (26): HSPA1B, VCP, PSMD14, HSP90AB1, KPNB1, HSP90AA1, ILF2, PSMB1, ACLY, PPIA, PSMC3, CSTB, ALDOA, PSMD2, MVP, HSPA8, GSTP1, NME2, PSMB7, EEF2, GPI, PKM, XRCC6, EEF1A1, DDX3X, HSPA1A

Column: pr5c00400_si_003.xlsx-LiP_A549-Unnamed_24
Genes (74): RPS15, HSPA8, PPFIBP1, RPL27, RPL18, RAB10, RPL38, ARPC1B, NPM1, RPL4, MSN, CD44, CLTC, ACTG1, RPS2, ACTN1, RPL3, HSPA9, CD59, HSPA5, RPS3A, PABPC1, RPL10A, CDC42, RPL8, PCBP2, CSRP1, FLNB, RPL30, LASP1, RHOA, CORO1B, RPLP0, BSG, PFN1, RPS8, RPS4X, VIM, ACTN4, HNRNPK, ANXA1, PLEC, YWHAE, EZR, PPIA, RPL9, ITGB1, RPLP2, RPS7, RPS10, CALR, PDIA3, HSPA1A, YWHAZ, RPS17, RPLP1, NME2, HSPB1, RPL19, PPIB, HSP90B1, RPL7, CORO1C, RPS19, HSPA1B, RPS3, GDI2, RDX, FLNA, RPS14, PROCR, RPL5, SNAP23, RPS5

Column: pr5c00400_si_003.xlsx-LiP_A549-Unnamed_25
Genes (76): MVP, EZR, HSP90AA1, PHB2, HNRNPU, MAVS, STOM, PSMC3, CSNK2A1, CRMP1, HSPB1, DPYSL2, CORO1B, PDIA3, CDC42, PCNA, GAPDH, RPL7, DPYSL3, KHDRBS1, NUCLEOLIN, VIM, HSP90AB1, VCP, NME1, SLC2A1, PFKP, ALDOA, SNRPA, ANXA2, RPS19, HNRNPK, PRMT1, PRDX1, UGDH, YWHAZ, AMFR, LDHA, NUP54, HCFC1, PUF60, DDX39A, PDCD6, MICU1, VDAC1, HNRNPH1, SNRNP200, NQO1, YWHAE, HNRNPC, AGR2, MGST3, PSMC6, FLNB, TRA2B, EHD2, TARDBP, MATR3, EWSR1, HMOX1, PSMA7, DDX39B, FXR2, ANXA4, FUS, S100A4, MCM6, PSMD4, PRPF19, DPY30, ACTG1, PSME3, SQSTM1, TXNRD1, FMR1, G6PD

Column: pr5c00400_si_003.xlsx-LiP_A549-Unnamed_26
Genes (27): HSP90AB1, CLTC, RAB5C, HSP90B1, RPN1, HSPA5, SLC1A5, YWHAE, YWHAZ, TMED10, HSPA8, RAB32, SLC2A1, ANXA2, ITGB1, PPIB, BSG, PDIA3, STOM, NAP1L1, PRDX1, RAN, SLC3A2, SND1, CCT4, HSP90AA1, CANX

Column: pr5c00400_si_003.xlsx-LiP_A549-Unnamed_27
Genes (203): RPL11, DDX5, RPS27A, NOP56, MCM3, ALYREF, HNRNPH1, RPS7, MT-CO2, RPSA, PFKP, SYNCRIP, VDAC2, FMR1, GDI2, MCM5, BET1, RPN1, IPO5, RPL18, RPS19, SND1, PPIB, RPL10A, RPS24, CAPNS1, BSG, PRPF8, VDAC1, PPIA, CYB5B, RPL19, RPS4Y1, PRKDC, KPNB1, RPL7, AMFR, RPS23, CD59, CLTCL1, RECQL, COMTD1, HSP90AA1, PTBP1, SLC25A24, RPS10, SSR1, PSMC6, PSME3, HNRNPU, HNRNPL, COX4I1, PSMC5, RPN2, DDX46, ILF3, FXR2, SLC7A5, RPS4X, RPS15A, TM9SF4, RPL10L, EZR, HMOX2, EEF1G, RPS5, HNRNPH2, POR, PABPC1, CLTC, IMMT, RPLP0, ILF2, HNRNPM, SLC3A2, PSMD2, HNRNPA2B1, MSH2, EIF4A3, FLNB, MCM4, EEF2, SLC25A3, DDX18, PSMC3, GNAI3, RPL8, CDS2, MATR3, RPLP2, MCM7, DDX1, RPS26, HNRNPF, CALR, HLA-B, DDX39A, SCD, ACLY, PGRMC2, ECH1, PGK1, CPSF6, GTF2I, MTHFD1, EEF1A1, GPI, PCBP1, RPL27, HMOX1, STOM, VAT1, ALDOA, DDX6, G6PD, DPYSL2, CCDC47, SLC2A1, MDH2, TM9SF2, CTNNBL1, RPL14, PTRH2, PSMC4, RPL13, YWHAE, RPS3, C1QBP, ARL6IP5, RAP1B, RPS14, FLNA, HSPA5, PRPF19, EIF3K, HCFC1, LDHA, HSPA8, ITGB1, EMD, NAP1L1, GOSR1, RPL9, KPNA2, RPS15, PFN1, EHD2, CYB5A, ACTG1, ATP2A2, HNRNPK, SPTAN1, SLC1A5, NPM1, EIF5A, MGST3, PA2G4, TMED10, RPS6, GAPDH, RPL21, LMAN1, RAN, RPS12, RPS8, CANX, CDC42, API5, NME1, XRCC6, ABCC1, MVP, HSP90AB1, HNRNPC, RPS2, LRPPRC, CKAP4, BCL2L13, RPL4, DDX3Y, RPS17, DHX9, PCBP2, ENO1, EIF4A1, RPL27A, RPL5, TM9SF3, HSP90B1, XRCC5, CAPRIN1, HSPD1, RAB32, RPL10, FKBP1A, ANXA2, RPL30, NUCLEOLIN, KHDRBS1, AIMP2, SNRNP200, FADS2, HNRNPA1

Column: pr5c00400_si_003.xlsx-LiP_A549-Unnamed_28
Genes (20): LRPPRC, PABPC3, PABPC1, HNRNPA2B1, TAF15, HNRNPU, HNRNPA1, FUS, FXR2, HNRNPC, HNRNPA3, CCT5, RPL5, RBM4, DDX5, HNRNPR, RPS7, TARDBP, CIRBP, FMR1

Column: pr5c00400_si_003.xlsx-LiP_A549-Unnamed_29
Genes (43): NCBP1, MRPL12, SRSF1, PCBP2, RPS2, TPR, SF3B6, RPS3, CPSF6, EIF4A3, CALR, SRRM2, PTBP1, RBM42, CAPRIN1, SF3B1, RBM8A, RPS5, PKM, ALYREF, HNRNPR, EIF4A1, SRSF7, SLC4A1AP, TRA2B, C1QBP, HSP90AA1, HNRNPK, FMR1, PABPC1, PCBP1, RPL7, KHDRBS1, HNRNPM, DHX9, DDX3X, SNRPC, HNRNPL, FUBP1, RBM4, DDX6, SSB, RPS26

Column: pr5c00400_si_003.xlsx-LiP_A549-Unnamed_30
Genes (47): SRRM2, EIF4A3, DDX39A, HNRNPA3, HNRNPH1, HNRNPM, TRA2B, PRPF8, HNRNPF, SF3B4, PHF5A, SART3, SF3B3, SRSF7, ZCCHC8, PRPF19, HTATSF1, RBM4, SF3A1, SRSF1, SNRNP200, PABPC1, DDX39B, SF3B1, HNRNPK, SNRPC, HNRNPA1, SF3A3, SYNCRIP, HNRNPC, DDX5, HNRNPR, SNRPA1, RBM8A, SF3A2, SF3B2, DDX46, RBM42, HSPA8, HNRNPU, SNRPA, ALYREF, HNRNPA2B1, SRSF2, SF3B6, NCBP1, CTNNBL1

Column: pr5c00400_si_003.xlsx-LiP_A549-Unnamed_31
Genes (34): NPM1, HSPB1, VDAC1, ANXA1, CD44, GSTP1, RPS6, HSPA9, AKR1B1, RPL10, YWHAZ, KRT18, TPT1, ANXA4, HNRNPK, HSP90B1, NME2, DDX3X, SON, FLNA, PRKDC, HSPA1A, API5, PA2G4, HDAC2, HSPD1, PHB2, RPS3A, HSPA1B, CBX4, HDAC1, HSP90AB1, NQO1, HSPA5

Column: pr5c00400_si_003.xlsx-LiP_A549-Unnamed_32
Genes (15): CSNK2A1, GAPDH, SYNCRIP, EIF4A3, NUCLEOLIN, ILF3, DDX6, RBM4, CIRBP, CALR, DDX3X, FXR2, RPS3, FMR1, CAPRIN1

Column: pr5c00400_si_003.xlsx-LiP_A549-Unnamed_33
Genes (224): SF3A1, KPNB1, CBX4, PSMC5, RTCB, DPY30, TKT, MCM5, VCP, PSMD4, UBA1, SNRPC, SF3B3, S100A4, PSMC3, PSMD14, MSH2, RNH1, SRSF11, IRF2BP2, RBBP7, RAN, GRWD1, COX4I1, RPL11, PHF5A, ILF2, EMD, CKS1B, HSP90AB1, PSMB1, LEO1, HNRNPR, HSPA1A, EIF6, FMR1, HNRNPL, LRPPRC, CCAR2, CSNK2A3, FUS, HCFC1, SRSF7, HSP90AA1, TAF15, CDK12, RPS4Y1, HTATSF1, DDX3Y, FTSJ3, PSMC4, RPS17, MSH6, EIF4A3, EWSR1, SRSF1, PSMC6, NOP56, CSNK2A1, HSPA1B, RPSA, UBE2I, SNRNP200, SLC3A2, RBX1, CPSF6, RPS3A, RPL5, PRKDC, TPR, BUB3, HDAC2, HDAC1, HNRNPDL, PCBP2, MCM3, TARDBP, MCM2, RPS15, RPS10, CCAR1, MCM7, RPS8, SYNCRIP, NDUFAB1, UBA52, DDX46, ALYREF, RPS15A, HNRNPH1, SF3A2, PSMB7, TPT1, ASCC1, HNRNPU, RPS2, ACLY, PRC1, CENPF, HNRNPM, PUF60, SETSIP, TXNRD1, SF3B4, TCEA1, MCM4, RBM4, UCHL5, RPS7, PPIB, HNRNPA2B1, DDX1, HNRNPK, GNAI1, TRA2B, WBP2, KHDRBS1, SLC4A1AP, NUCLEOLIN, KPNA2, SET, PCBP1, HMOX1, UQCRC2, IRF2BP1, CTNNBL1, CIRBP, HNRNPD, RPS26, APEX1, SRRT, HNRNPH2, DDX5, PHC3, PDCD6, PSME3, SF3B1, GTF2I, DDX39B, RBM42, RBM3, PRMT1, APTX, BLVRB, ADRM1, RFC2, STAMBP, ANXA1, UCHL1, YWHAZ, SNRPA, KPNA3, SRSF2, MBNL1, HSPA8, PTBP1, RPS4X, HNRNPUL1, TRIM28, AKR1B1, HNRNPF, RPS14, UBB, NASP, RPS28, SUMO2, DDX3X, RPS12, RPS21, RECQL, UGDH, ANP32A, IPO5, HNRNPC, NPM1, TCOF1, SNAP23, RPS23, IRF2BPL, DDX39A, NCBP1, ILF3, NUP88, RPS24, PCNA, GABPA, MCM6, EEF1D, RPL27, PRPF8, DHX9, RPS3, INTS3, SNRPA1, PSMA7, GNAI3, PSMD2, SF3B6, XRCC5, CCT4, SARNP, PRPF19, UBC, RPS5, SFPQ, POLB, SQSTM1, XRCC6, VTA1, HNRNPA3, HNRNPA1, SF3B2, PTCD3, RPS19, SRRM2, SART3, FUBP1, DCUN1D1, RPS6, SUPT4H1, ZCCHC8, RPS27A, SF3A3, RBM8A

Column: pr5c00400_si_003.xlsx-LiP_A549-Unnamed_34
Genes (270): TUBB4B, EIF5A2, CTNNBL1, RPP25L, PTBP1, CALR, PSMD2, PHF5A, PGD, RPL7, ARPC1B, HSP90AA1, CIRBP, RPL9, PSMA7, SARNP, RBM3, DDX39A, IRF2BPL, PHB2, APTX, SRSF7, LRPPRC, PPIA, DHX9, DDX46, PSMA8, KHDRBS1, MCM2, SF3B6, RPS4Y1, PCBP2, NCBP1, KPNB1, PABPC3, ZNF706, EWSR1, SNRPC, FXR2, SET, EIF5AL1, SRSF11, RPL13, UGDH, MSH2, HMOX1, CSNK2A3, GABPA, TUBB, STAMBP, HCFC1, TRA2B, SF3B2, VDAC2, PCNA, RBBP7, SF3B3, HSPA5, RPS2, MBNL1, CPSF6, SF3B1, ACTG1, TRIM28, HNRNPA2B1, NME2, HNRNPH2, HNRNPM, GTF2I, DDX5, IRF2BP1, UCHL5, PRKDC, MCM6, PCBP1, HNRNPK, SF3A1, RAN, PSMC5, NPM1, HNRNPH1, HSPB1, SART3, TXNL1, HSPA8, TRMT1L, MCM4, FMR1, RPL10A, RPSA, SYNCRIP, SNRNP200, TUBB3, ERH, NAP1L1, HNRNPL, ASCC1, PDCD6, EIF6, HNRNPUL1, XRCC5, PFKP, API5, SUMO2, ACTN4, RPL4, LEO1, SND1, NASP, MCM3, RFC2, MSH6, UBA52, FUBP1, DPY30, ANXA2, RPS6, RPL27, HSP90AB1, EEF1G, CDK12, IPO5, DDX3X, AKR1C3, PFN1, RPL18, PSMD4, RPS3, VCP, DCUN1D1, RBM42, RBM4, PDIA3, SRSF2, ALDOA, MCM7, RPS3A, S100A4, PHC3, DDX39B, DDX6, ANP32A, TAF15, SRSF1, PRPF8, ENO1, SRRM2, HDAC1, POLB, UBA1, DDX1, EEF1D, EEF1A1, PSMB1, EIF3K, APEX1, MATR3, HNRNPA1, UBE2I, PSMD14, FLNA, RHOA, HNRNPD, RBM8A, PA2G4, PPIB, UBB, GRWD1, RBX1, AARSD1, NME1, FUS, PSMB7, SUPT4H1, MCM5, RPLP0, XRCC6, SETSIP, HNRNPR, CS, NQO1, UBAP2L, IRF2BP2, HSP90B1, COXFA4L3, RPL3, UBC, RPS24, PSMC4, NUCLEOLIN, AIMP2, TPI1, RPL10, ZCCHC8, ANXA1, PRC1, C1QBP, SSB, SNRPA, PSMC3, TCEA1, RECQL, SF3B4, PSMC6, PSME3, SNRPA1, HDAC2, TARDBP, SLIRP, PRDX1, PRPF19, RPL30, OGDH, CBX4, HNRNPA3, PKM, PRMT1, VDAC1, EIF4A3, LDHA, DDX3Y, MSN, CSTB, SF3A2, YWHAZ, RPS8, MDH2, HNRNPU, TPR, MVP, HNRNPC, AIFM1, CCAR1, ILF2, ALYREF, SF3A3, CENPF, TUBA1C, CSNK2A1, CSRP1, RHOC, EEF1A2, EIF5A, HNRNPF, HTATSF1, YWHAE, KPNA3, TPT1, RPL5, RTCB, INTS3, ANXA4, ILF3, KPNA2, HSPA1A, GSTP1, SFPQ, PABPC1, EIF4A1, HSPA1B, RPS15, EEF2, BCL2L13, WBP2, RPL10L, GAPDH, RPS7, EHD2, RPS27A, CCAR2

Column: pr5c00400_si_003.xlsx-LiP_A549-Unnamed_35
Genes (45): FLNA, PROCR, APEX1, HSP90AB1, EZR, GAPDH, SET, S100A4, ANXA4, RAB10, HSPA1A, MCM3, HMOX1, ANP32A, ACTN4, HSP90AA1, VAPA, CKAP4, MVP, FMR1, LRPPRC, PLEC, AIFM1, CCAR1, MSN, HSPA1B, HSP90B1, NME2, KRT18, EIF4A2, MAP1B, CALR, CORO1B, RBM4, HSPA8, RPS6, AMFR, ITGB1, SLIRP, PPIB, CENPF, STOM, EHD2, VCP, UBE2I

Column: pr5c00400_si_003.xlsx-LiP_A549-Unnamed_36
Genes (12): RPL30, RPL10A, RPL38, RPL11, RPS26, RPS28, DHX9, RPL18, RPS23, RPL19, RPS21, RPL8

Column: pr5c00400_si_003.xlsx-LiP_A549-Unnamed_37
Genes (11): RPS3, VIM, RPS4Y1, FXR2, RPS4X, CALR, DHX9, FMR1, RPS6, RPL10L, EEF2

Column: pr5c00400_si_003.xlsx-LiP_A549-Unnamed_39
Genes (17): DDX3X, VIM, EIF6, FXR2, CIRBP, PRKDC, RPL5, EIF4A3, PRMT1, HNRNPD, RBM3, NPM1, EEF2, RPS4X, FMR1, SSB, RBM4

Column: pr5c00400_si_003.xlsx-LiP_A549-Unnamed_40
Genes (16): PSME3, USP14, PSMB1, PSMD4, PSMD14, PSMC6, PSMC5, PSMC4, PSMD2, VCP, PSMC3, HSPB1, ADRM1, PSMB7, TXNL1, PSMA7

Column: pr5c00400_si_003.xlsx-LiP_A549-Unnamed_41
Genes (44): HSPA5, CLTC, NASP, PPIB, HSPD1, POLB, GDI1, VCP, PHB2, SRRT, HSPA1B, RPL10, PRKDC, TRA2B, RPL3, HDAC1, EZR, TUBB, ACTN4, PPIA, HCFC1, RPL5, XRCC6, HNRNPU, KHDRBS1, COX11, RPS7, RAN, RPL11, AMFR, HDAC2, HNRNPC, CDC42, SET, TRIM28, HSP90AB1, LAMTOR5, DHX9, XRCC5, HSP90B1, NPM1, GRWD1, HSP90AA1, HSPA1A

Column: pr5c00400_si_003.xlsx-LiP_A549-Unnamed_42
Genes (426): ENO1, ALDOA, RPS21, COMTD1, EPB41L1, RPL27, PRPF8, NCBP1, NQO1, MCM5, NDUFA8, AGR2, SET, SLC1A5, TPT1, RPS12, PRC1, EIF3K, EIF4A1, YWHAZ, EEF2, CYB5B, DDX39B, AGK, FUS, TMED10, PRMT1, FTSJ3, CSNK2A1, PSMD2, LMAN2, AKR1B10, GPI, ALDH1A1, HNRNPUL1, KHDRBS1, RPN2, CAPRIN1, RPL11, MCM4, SQSTM1, TUBB3, VAPA, SUPT4H1, RPS26, SLC3A2, XRCC5, RPS6, POLB, SLC2A1, ECH1, VCP, CCT7, PHF5A, EIF4A2, ERH, UBC, SNRNP200, RPS8, SRSF1, TKT, ARL6IP5, SCD, UBA1, TCOF1, NUCLEOLIN, CORO1C, RPLP1, MATR3, USP14, HSP90AB1, EEF1A1, MAVS, GAPDH, YWHAE, SRSF7, MRPL12, RPL19, RPS15, FXR2, MBNL1, RTN4, IMMT, CPSF6, DDX39A, HNRNPF, FKBP1A, PSMC3, API5, HMOX1, BET1, PSMB1, AKR1B1, ANXA1, BCL2L13, SLC4A1AP, HNRNPK, FAF2, HDAC1, DDX5, HSPA5, BLVRB, RPL7, PA2G4, GTF2I, UBB, CCDC47, PGRMC2, PABPC3, PSMD14, SURF4, SNRPC, HNRNPA1, RPS7, APEX1, CTNNBL1, FUBP1, SRRM2, SF3B4, RPLP0, AKR1C1, NPM1, AIMP2, MVP, SYNCRIP, DDX6, PPFIBP1, FMR1, GSTP1, LEO1, RPL3, ASCC1, RPL18, DDX1, DPYSL3, ILF2, TRIM28, CCT2, INTS3, RNH1, EIF4B, MRPS11, TUBA4A, EIF6, CBX4, TPR, TXNRD1, BSG, DHX9, ATP2A2, SNRPA, EMD, ADRM1, PTBP1, RTCB, HNRNPH1, LMAN1, WBP2, NASP, HDAC2, PFKP, SF3B3, EZR, ACLY, CCAR2, PCBP2, PCNA, IST1, GNAI1, HNRNPU, SRSF11, PSMA7, SPTAN1, HNRNPL, HSP90AA1, TARDBP, NUP88, MCM6, LRPPRC, C1QBP, DDX46, PUF60, APOO, KRT18, LDHA, EIF4A3, PSMC4, XRCC6, ALYREF, ARPC1B, SON, ANP32A, MT-CO2, MTHFD1, UQCRC1, CORO1B, RDX, CCT5, HSPA8, CAPNS1, RPS19, CDC42, DPYSL2, CKAP4, GRWD1, SF3B1, GABPA, RBX1, TCP1, RBM3, RPS28, SLIRP, SF3B6, FLNA, HNRNPDL, NDUFS7, PDIA3, BUB3, RBM8A, UCHL5, EIF3I, RAB5C, RPS4X, SRRT, DDX3X, DYNC1I2, HADHA, RAN, PSMC6, MCM3, TAF15, STOML2, CYB5A, COX11, EEF1A2, DCUN1D1, GDI1, PSMB7, MCM2, PRPF19, SND1, RPS3A, PABPC1, G6PD, HSPA1B, PTRH2, CDK12, EEF1G, POR, MSN, EWSR1, UBE2I, SSR3, RAP1B, HLA-B, HTATSF1, HSPA1A, RPP25L, ANXA2, RPL5, RBM4, NME1, RPL9, APTX, PSME3, SRSF2, LGALS1, SNAP23, VDAC1, HNRNPR, RECQL, GNAI3, PSMC5, CKS1B, CENPF, CSNK2A3, CLTC, HNRNPM, RPS27A, PLEC, DDX18, HCFC1, SUMO2, HSPD1, NUP54, UBAP2L, DPY30, ZCCHC8, KPNA2, NDUFS8, PDCD6, TRA2B, AMFR, CDS2, SF3B2, CSRP1, S100A4, RPL10, CIRBP, RAB32, RPL4, PHB2, PCBP1, SF3A1, RAB7A, EIF5A2, MAP4, RPL21, SF3A3, MCM7, PROCR, ITGB1, IPO5, HMOX2, RPS10, SART3, PRDX1, HSP90B1, TM9SF4, HNRNPC, UCHL1, MGST3, TAX1BP3, PPIB, EEF1D, PPIA, VIM, CD44, RPS5, CCT6A, RPS2, PFN1, KPNA3, IRF2BPL, EHD2, PKM, VAT1, OGDH, ILF3, UBA52, HNRNPH2, MYOF, IRF2BP1, RBM42, NDUFS3, MICU1, RPS23, NME2, NDUFAB1, MRPS17, CLTCL1, HSPB1, PGK1, HNRNPD, AIFM1, CCT4, TUBA1C, HADHB, NAP1L1, RAB10, PRKDC, TCEA1, UQCRFS1, FLNB, SCO2, RPSA, SFPQ, RPS15A, MSH6, RPS14, SSB, ANXA4, PSMD4, TUBB, TRMT1L, RBBP7, RPL27A, MAP1B, RPN1, ACTN4, VDAC2, CRMP1, RPL30, MSH2, RPL10A, HSPA9, SLC7A5, SARNP, LAMTOR5, CD59, TPI1, EIF5A, KPNB1, NOP56, COXFA4L3, CANX, RPL13, SF3A2, ACTN1, VTA1, PHC3, AGFG1, RPL38, PTCD3, RHOC, CCAR1, RPL14, COX4I1, STAMBP, RFC2, CALR, HNRNPA2B1, GDI2, SNRPA1, CCT3, RPL8, UQCRC2, HNRNPA3, LASP1, ACTG1, RPS3, RPLP2, STOM, SSR1, RHOA, TUBB4B

Column: pr5c00400_si_003.xlsx-LiP_A549-Unnamed_43
Genes (20): CCT5, CCT6A, CCT4, HSP90AB1, PPIB, CCDC47, HSPA8, CCT7, HSPD1, CALR, TCP1, FKBP1A, CCT2, CANX, PDIA3, PPIA, HSP90B1, LMAN1, CCT3, HSP90AA1

Column: pr5c00400_si_003.xlsx-LiP_A549-Unnamed_44
Genes (15): CCT4, CCT5, TCP1, HSPA9, HSPA1B, HSPA5, CCDC47, HSPA1A, CCT6A, CCT7, CALR, CCT3, CCT2, HSPB1, HSPA8

Column: pr5c00400_si_003.xlsx-LiP_A549-Unnamed_45
Genes (9): HSPA8, FKBP1A, HSPA9, HSPA1B, HSPD1, HSPA5, HSPA1A, HSP90AA1, HSPB1

Column: pr5c00400_si_003.xlsx-LiP_A549-Unnamed_46
Genes (25): CALR, CCT4, RPL11, PHB2, HSPA1B, HCFC1, GAPDH, CSNK2A1, HSP90AB1, PFN1, PPIB, FLNA, CCT7, HSPA1A, CCT3, HSPD1, CCT5, RPS7, NPM1, RTN4, CCT6A, HSP90AA1, RPL5, CCT2, TCP1

Column: pr5c00400_si_003.xlsx-LiP_A549-Unnamed_47
Genes (15): TPT1, HSP90AA1, CALR, APEX1, VCP, TARDBP, ACTN4, NME2, ACTN1, ANP32A, NME1, RTN4, LGALS1, BCL2L13, RPS3

Column: pr5c00400_si_003.xlsx-LiP_A549-Unnamed_48
Genes (5): ALDH1A1, AKR1B10, AKR1C4, AKR1B1, AKR1C3

Column: pr5c00400_si_003.xlsx-LiP_A549-Unnamed_49
Genes (54): HNRNPH2, ACTN4, SYNCRIP, PABPC1, PCBP1, HNRNPA1, DDX5, RPS8, RPL7, GAPDH, RPS3A, DDX1, RPL4, HNRNPUL1, SSB, ILF2, SLIRP, EEF2, NPM1, VIM, HNRNPA3, HNRNPR, LRPPRC, RPL27, RPS6, ILF3, SRRT, HNRNPD, HNRNPA2B1, RPLP0, PUF60, DHX9, HSPA1A, HNRNPU, HSPA1B, RPS5, HSPA8, RPS4X, NUCLEOLIN, HNRNPK, PCBP2, HNRNPF, PA2G4, MVP, PABPC3, XRCC5, HNRNPL, RPS3, FMR1, NCBP1, HNRNPH1, RPS7, CPSF6, RPL5

Column: pr5c00400_si_003.xlsx-LiP_A549-Unnamed_50
Genes (17): NOP56, RPS28, RPS19, RPS4X, RPS24, RPS6, RPS15, NPM1, RPS14, RPS15A, RPS5, RPS23, RPS12, RPS17, RPS7, RPS8, RPS3A

Column: pr5c00400_si_003.xlsx-LiP_A549-Unnamed_51
Genes (232): RPS21, API5, ASCC1, MDH2, RPS5, DDX3X, PRDX1, UBA1, PTBP1, SF3A2, RPLP0, RPS19, ANXA2, UBC, SNRPA, FLNB, EIF4A1, HNRNPD, SF3B6, RPL38, IMMT, RPL10, RPS17, ILF3, HNRNPH1, RPL18, TCOF1, SF3B4, HSPA9, HNRNPR, SRRM2, MRPS11, NAP1L1, HNRNPUL1, HNRNPK, RBM3, RPS28, HSPA1A, PRKDC, RPS10, APEX1, SART3, CANX, CSRP1, RPS14, CKAP4, EIF5A, RBM4, CS, RPS7, DDX18, MRPL12, DDX5, ALYREF, TPT1, YWHAE, RPL27A, RPL11, LGALS1, SNRNP200, RPL8, LRPPRC, HSP90B1, HSPA1B, SLIRP, EIF4A3, UBE2I, HNRNPU, SLC3A2, DDX39A, GDI2, CPSF6, HADHB, DDX1, NUCLEOLIN, KPNA2, TRA2B, EIF5AL1, PUF60, SSB, TRMT1L, RPS4Y1, ACTN4, SRRT, PKM, RBM8A, RPS24, TARDBP, RPL30, RPS3, RPS12, FXR2, DDX39B, RTN4, HNRNPL, ERH, ILF2, HNRNPF, SARNP, UBAP2L, TRIM28, DDX6, MAP4, TCP1, EIF3I, PFN1, RPS15, PDIA3, CCT6A, KHDRBS1, ANP32A, SF3B2, HNRNPA2B1, SNRPC, NME1, MATR3, CLTC, KPNB1, RAN, SFPQ, SND1, NQO1, CCAR2, RPS26, CCAR1, UCHL5, ENO1, YWHAZ, EZR, SNRPA1, RPS3A, IPO5, RPL4, HSPD1, PHF5A, FTSJ3, PLEC, HSP90AB1, FLNA, CAPRIN1, KRT18, EWSR1, ZCCHC8, EIF3K, RPS6, SRSF1, RPS8, PA2G4, RPL9, RPS15A, FUS, RPSA, HNRNPH2, RPS27A, CCDC47, RPL5, TAF15, HSP90AA1, XRCC5, NCBP1, SRSF11, AGFG1, FUBP1, RBBP7, NPM1, SF3A3, ALDOA, XRCC6, RPN1, PSMD4, PRMT1, DDX3Y, UBFD1, FMR1, SRSF2, RPL13, VCP, HNRNPDL, EIF4B, CSTB, PPIB, RPL19, RPS4X, RDX, HDAC2, CIRBP, SRSF7, HNRNPA1, HTATSF1, NOP56, GOT2, RPL14, RPL27, SF3B1, SYNCRIP, DDX46, HNRNPM, RPL21, RTCB, S100A4, EEF2, TPR, PABPC1, HNRNPC, EIF5A2, RPS2, HNRNPA3, MBNL1, SON, RPL10A, CCT4, RPP25L, GRWD1, PTCD3, PCBP2, DHX9, CALR, SF3A1, HSPB1, CCT3, PPIA, RPL3, HSPA8, RPS23, EEF1A1, PRPF8, PCBP1, MRPS5, EIF4A2, RPL7, SUMO2, RBM42
